Paper: PMC6342234
Gene lists read by software from the paper's tables and supplementary files (Rummagene). Names were converted to human gene symbols, whatever the organism studied; row order is not kept.

Column: APS3-7-e01211-s002.docx-0-Genotype; APS3-7-e01211-s001.docx-0-Genotype
Caption: yield, along with 16 parametric and non‐parametric statistics, are shown in Appendices S1 and **S2**  APPENDIX S2. Ranks of parametric and non‐parametric stability statistics calculated with STABILITYSOFT for grain yield (kg ha−1) of 14 grass pea advanced lines across nine different environments in Iran  Click here for additional data file
Genes (8): BAG6, GPANK1, MSH5, C6orf47, WHR1, PRB3, PPT2, CLIC1
